Paper: PMC11914178
Gene lists read by software from the paper's tables and supplementary files (Rummagene). Names were converted to human gene symbols, whatever the organism studied; row order is not kept.

Column: BLOODA_ADV-2024-014460-mmc1.pdf-1-Gene
Genes (40): SOCS1, ETV6, GNA13, CARD11, TP53, STAT3, JAK1, MYC, XPO1, MYD88, NFKBIE, CDKN2A, BCOR, CDK8, KMT2D, BCL2, MED12, CD79B, BRIP1, ROS1, TBX3, ZMYM3, SMAD4, BTG1, MEF2B, MCL1, NOTCH2, CD79A, CCND2, DUSP2, PRDM1, IRF4, IKZF3, CASR, ROBO1, LZTR1, FBXW7, TET2, RUNX1, FOXO1

Column: BLOODA_ADV-2024-014460-mmc1.pdf-2-Gene
Genes (32): DNMT3A, NOTCH2, DUSP2, CARD11, KMT2B, CD79A, TNFAIP3, CD79B, MYD88, EZH1, NTHL1, BCL2, FAT1, MCL1, GNA13, LRP1B, SETD2, CDKN2A, TP53, SOCS1, NFKBIA, BCOR, BTG1, PRDM1, EPHB1, KMT2C, STAG2, KMT2D, IRF4, EP300, ATM, ETV6

Column: BLOODA_ADV-2024-014460-mmc1.pdf-3-Gene
Genes (28): ID3, TRAF3, MYD88, ARID5B, CHEK2, NAV3, TP53, PTPRD, CDKN1B, CARD11, KMT2D, PTEN, DUSP2, PRDM1, CD79B, STAT3, LRP1B, CD79A, GNA13, CXCR4, BTG1, ETS1, RUNX1, ETV6, MSH2, CCND3, BCL6, PAX5

Column: BLOODA_ADV-2024-014460-mmc1.pdf-4-Gene
Genes (33): NFKBIA, BCL2, MEF2B, GNA13, CD79A, BTG1, NFKBIE, TP53, TOP1, RARA, RECQL4, CASP8, TFE3, EPHA7, CD79B, PRDM1, LRP1B, EBF1, ASXL1, RHOA, KMT2D, CCND3, FBXW7, EP300, DUSP2, RUNX1, IRF4, SMC1A, CDKN1B, HNF1A, ETV6, MYD88, CARD11
